Gene lists read by software from the paper's tables and supplementary files (Rummagene). Names were converted to human gene symbols, whatever the organism studied; row order is not kept.

Genes (6): AFTPH ASPH CRCP IFI30 OMA1 PRKAR1A
Column: 13054_2020_3146_MOESM3_ESM.xlsx-CD14-Unnamed_24
Caption: monocytes, CD4+, CD8+ T cells, and B cells isolated from healthy subjects (median age [Q1–Q**3**)  Additional file 3: Table S1. Table of differentially abundant circRNAs

Paper: PMC7359566
